Paper: PMC10197900
Source: Rummagene, which extracts columns of genes from supplementary tables. Genes are given as human symbols even where the study used another organism, and not in the table's order.

Column: ijbsv19p2394s1.pdf-0-Gene
Caption: Supplementary figures and tables  Click here for additional data file
Genes (37): ACTN1, AKAP12, ANXA6, APBB1IP, ARPC1B, CNN2, CNN3, CYBA, DAB2, ENG, FAP, FAT1, FERMT2, HCK, ICAM1, ITGA1, ITGA4, ITGB2, ITGBL1, LAP3, LCP1, LRP1, MAP4K4, MARCKS, MCAM, MME, MMP14, NEDD9, NOX4, NRP1, PTPRC, SCARF2, TGM2, THY1, TNC, TNS3, ZYX

Column: ijbsv19p2394s1.pdf-1-PARVA
Caption: Supplementary figures and tables  Click here for additional data file
Genes (38): ACTB, AHNAK, AJUBA, ANXA5, ARPC5, CALR, CAP1, CAV1, CD151, CD9, CFL1, CTNNB1, ENAH, EPB41L2, EZR, GSN, HSP90B1, ITGB1, MSN, MYH9, PALLD, PEAK1, PFN1, PPIB, RPL18, RPL30, RPL31, RPL38, RPL5, RPLP1, RPS10, RPS14, RPS7, SDCBP, SVIL, TLN1, TPM4, VCL

Column: ijbsv19p2394s1.pdf-2-Gene
Caption: Supplementary figures and tables  Click here for additional data file
Genes (11): ITGA1, ITGA11, ITGA2, ITGA3, ITGAV, ITGB1, ITGB2, ITGB3, ITGB5, ITGB8, ITGBL1
